Paper: PMC7757804 (part 2 of 2)
Gene lists read by software from the paper's tables and supplementary files (Rummagene). Names were converted to human gene symbols, whatever the organism studied; row order is not kept.

Column: pntd.0008883.s003.xlsx-S2-primers-Gene
Caption: SNPs were genotyped using Sanger sequencing based on the use of specific primers in **S2 Table**  Sanger sequencing primer pairs used for validation and gene expression of variants identified by whole exome sequencing.(XLSX)  Click here for additional data file
Genes (5): KRT39, MRPS5, NSMAF, SMARCA4, SSTR1

Column: pntd.0008883.s008.xlsx-S7-48_variants-Gene_refGene
Caption: shared by cases from more than one family, but absent in all the controls (**S7 Table**)  Forty-eight rare coding variants shared by affected individuals from at least two families but absent in all the unaffected ones.The rare variants validated by Sanger sequencing are shown in bold font. The variants excluded by Sanger sequencing or KASP genotyping are underlined. cytoBand: Chromosome Band; AA change: amino acid change; Alt: Alternative; Ref: Reference; +: alt; -: ref; 1000g 2016apr_all: 1000 Genomes Project version 2015 August data; ExAC_all: Exome Aggregation Consortium Browser v3.1; SIFT score predicts whether an amino acid substitution affects protein function; PolyPhen-2: Polymorphism Phenotyping v2, predicts possible impact of an amino acid substitution on the structure and function of a human protein; SNV: single nucleotide variants.(XLSX)  Click here for additional data file
Genes (43): ADCY7, AGBL2, BRD9, DCTPP1, ECE2, FIRRM, FRMD8, FSIP2, GOLGA6L6, H2BW2, HIPK4, HLA-DRB5, HRNR, KLHL33, KLHL35, KRT39, KYAT3, LRIG1, LRRN3, MRPS5, MUC12, MUC6, NRG2, NSMAF, OR11H12, OR4C45, OR51A2, PDPR, POTEG, PPP2R3A, PRB4, PRRC2B, RESF1, REXO1, SELENOO, SLC39A2, SMARCA4, TACC2, TAOK2, TEKT1, TPSAB1, WAC, XRRA1

Column: pntd.0008883.s006.xlsx-S5-TDT-Gene
Caption: Project data were recognized including two novel mutations (rs16991480 and rs76791154) in CHGB [29] (**S5 Table**)  Novel common variants suggested by transmission disequilibrium test, a family-based association study on 8 leprosy families.CHR, Chromosome; SNP, SNP identifier; A1, Minor allele code; A2, Major allele code; T, Transmitted minor allele count; U, Untransmitted allele count; OR, TDT odds ratio; CHISQ, TDT chi-square statistic; P, TDT asymptotic p-value; A:U_PAR, Parental discordance counts; CHISQ_PAR, Parental discordance statistic; P_PAR, Parental discordance asymptotic p-value; CHISQ_COM, Combined test statistic; P_COM, Combined test asymptotic p-value.(XLSX)  Click here for additional data file
Genes (10): ALOX5AP, CHGB, COL26A1, GEMIN4, KLF5, PML, POMT2, SLC4A8, STK31, TESPA1

Column: pntd.0008883.s004.xlsx-S3-Hardy_Weinberg-Gene
Caption: PLINK software package version 1.07 [42] (http://pngu.mgh.harvard.edu/purcell/plink) and was met for the selected SNPs (**S3 Table**)  Genotype counts and Hardy-Weinberg test statistics for the selected SNPs.CHR: Chromosome; SNP: SNP identifier; TEST: Code indicating sample; A1: Minor allele code; A2: Major allele code; GENO: Genotype counts; O (HET): Observed heterozygosity; E (HET): Expected heterozygosity; P: H-W p-value; AFF: cases; UNAFF: controls; CHISQ: chi-square (χ2) value; P a: p-value in a chi square test; Padjusted, OR, 95% CI: adjusted p-value, odds ratio and 95% confidence intervals in a logistic regression analysis with gender as the covariate.(XLSX)  Click here for additional data file
Genes (16): ADCY7, FRMD8, FSIP2, HIF1A, HIPK4, KLHL33, KLHL35, KRT39, LACC1, LRIG1, MRPS5, PRRC2B, SELENOO, TACC2, TEKT1, XRRA1
